Paper: PMC7646179
Source: Rummagene, which extracts columns of genes from supplementary tables. Genes are given as human symbols even where the study used another organism, and not in the table's order.

Column: jcav11p7264.nxml--Gene
Caption: Table **1**  Genetic variations and somatic mutations of FGF and FGFR family genes in female reproductive system cancersFGFR1FGFR2FGFR3FGFR4FGF2FGF23FGF1
Genes (7): FGF1, FGF2, FGF23, FGFR1, FGFR2, FGFR3, FGFR4
